Paper: PMC12774452
Gene lists read by software from the paper's tables and supplementary files (Rummagene). Names were converted to human gene symbols, whatever the organism studied; row order is not kept.

Column: NIHMS2128419-supplement-Supplementary_Tables_S2A-S2C.xlsx-Supplementary_Table_2A-Table_S2A_Niche_characterization_of_the_h_CRC_02_sample_using_the_CosMx_platform_Related_to_Figure_7
Genes (472): CXCL8, DPP4, ESAM, EFNA1, HSPA1B, NFKBIA, HLA-DRB1, SOD1, ITGA1, MAML2, HSP90AB1, GADD45B, KRT20, DDR1, ACKR4, CD14, BMP7, MMP3, TNFRSF11A, STAT6, DST, ITGB8, CCL5, ITGA5, SYK, DUSP2, DUSP1, CD63, ACVRL1, STAT1, NOTCH3, ITGB5, HLA-E, CD58, IL11, NLRC5, FZD4, PPARA, ACTA2, S100A9, JUNB, CCL2, HSPB1, PSAP, GSN, FPR1, CD9, RAC2, NR1H2, RAC1, KRAS, MT2A, SREBF1, GLUL, HDAC3, PPARD, PTTG1, MMP2, MMP14, HLA-C, IGF1R, CLEC2D, CD47, HTT, YBX3, ITGB1, DDIT3, SPRY4, EPOR, PDGFA, MKI67, SLC40A1, IFNGR2, BTG1, CCR7, BCL2L1, IL24, ANXA1, RARA, COL27A1, HCAR3, EFNB1, TIMP1, SPP1, AREG, IFITM3, EPHB2, HLA-B, COL6A2, ITGA9, MAF, HLA-DQB1, EFNB2, CD59, IL2RG, HLA-DPB1, ADGRG1, IGF2, CSF1, XBP1, DNMT3A, MYC, BIRC5, TNFRSF10B, MIF, IL6, CASP8, ATG12, EMP3, BAG3, B2M, COL5A3, KRT8, NOSIP, PARP1, SLPI, MGP, CD2, CALM3, PTGS2, PHLDA2, HSPA1A, IFIH1, IGFBP7, CDKN3, ITGB4, H2AZ1, TUBB, KRT7, LDLR, CLDN4, EPCAM, LGALS1, MST1R, BST2, IGF2R, FZD5, CRIP1, HSP90B1, S100A6, SOD2, KRT1, COL9A2, CHEK1, OAS3, CCL15, TUBB4B, RELA, IL4R, CTSG, HLA-A, RUNX3, LIF, TPM1, CD74, SERPINH1, THBS1, EZR, CASP3, CTNNB1, BGN, SMAD3, RPL34, IL1A, SAT1, CLOCK, KRT14, TGFBR1, RGS1, SERPINA1, CCND1, RPL21, MRC2, ATG10, VIM, GDF15, OAS2, SPINK1, INSR, CXCL16, RB1, ICAM1, RXRB, ANXA2, RPL22, HDAC11, FZD8, CD164, IFNAR2, TNFRSF1A, S100A8, SOSTDC1, ITGB6, SMAD4, ATG5, COL1A2, VEGFB, COL5A1, RNF43, SNAI1, SMARCB1, CDKN1A, ADGRL1, PDGFRB, YES1, CAV1, PTGES3, ABL2, ENTPD1, CENPF, BMPR1A, S100A10, KRT23, ENG, NANOG, COL6A1, FLT1, CXCL2, HILPDA, ST6GAL1, MXRA8, SAA2, AZGP1, DDR2, COL3A1, CFLAR, NFKB1, ACE2, S100P, COL18A1, SOX9, DUSP6, JUN, RPL37, ADGRA3, SEC23A, LGALS3BP, KRT6C, TYK2, DNMT1, CD24, TPM2, CD81, BAX, ERBB2, EPHA2, UBE2C, TYMS, JAK1, ALCAM, CHEK2, FYN, H4C3, HCAR2, TAP1, MZT2A, EPHB3, LMNA, MTOR, ERBB3, DUSP5, AZU1, KRT15, CCL20, SFN, TSC22D1, COTL1, MAP1LC3B, ETV4, G6PD, COL14A1, IFNAR1, ICAM2, GAS6, TNFRSF21, HMGB2, AKT1, IFITM1, STAT5B, JAK2, SEC61G, MT1X, TAP2, IL13RA1, CLEC4A, TLR4, RARRES2, CFD, RGS2, AGR2, TNFRSF12A, SLC2A1, CHI3L1, FOS, RPL32, DCN, IL1RN, COL5A2, OASL, PECAM1, KRT17, OAS1, GSTP1, AHR, LAMP2, ICOSLG, TNFRSF14, MECOM, TAGLN, COL4A1, ITGAV, AHI1, HDAC4, TNFRSF1B, IRF3, COL15A1, COL12A1, TM4SF1, MMP1, BBLN, BMP1, ARF1, JAG1, FGFR3, COL4A2, WNT5A, CD276, RGCC, ADIRF, FAS, CXCL3, BID, IFNGR1, FABP5, GLUD1, HDAC1, CDH1, HSP90AA1, VCAN, IGF1, EZH2, IGFBP5, IL33, ITGA3, ITGAX, APP, NOTCH1, ETS1, HDAC5, TNFSF10, NDRG1, ABL1, COL1A1, MX1, SAA1, STAT3, PTK2, GPX1, IFI27, EPHB4, BMP4, CALM2, LGALS3, S100A4, IL18, SRGN, BRCA1, PTGES2, PRSS2, PPARG, RGS5, CEACAM6, FKBP11, SMAD2, FOXF1, SPRY2, CSF2RA, IGFBP6, VEGFA, HLA-DPA1, FCGR3A, TGFB1, CXCL5, FN1, IL15RA, CD68, CEACAM1, RBPJ, HLA-DRA, RYK, IER3, PCNA, LGALS9, IL1B, ADGRE5, HLA-DRB5, ITGA2, KRT19, KRT18, RELT, TGFBR2, SNAI2, VHL, CSK, ANXA4, CD55, EIF5A, ZFP36, MET, VEGFD, NPPC, MYL9, COL17A1, ITGB2, CD3E, CXCL1, C11orf96, FES, CRP, CD44, OLFM4, STAT5A, ACVR1B, SELENOP, IL6ST, LCN2, COL6A3, SPARCL1, POU5F1, TNFRSF11B, TOP2A, EFNA4, OXGR1, LUM, IL17RB, CYSTM1, SRC, OSM, INHBA, SIGIRR, COL11A1, STMN1, IL17RE, CELSR1, IL17RA, DDC, LPAR5, HIF1A, IL22RA1, KITLG, BECN1, ATR, PTK6, LTBR, KRT6B, MAPK13, SQSTM1, PIGR, ADGRA2, SOX4, LYZ, FASN, ITGA6, KLF2, IL32, MAPK14, HLA-DQA1, SOX2, EGF, CALD1, KRT6A, CALM1

Column: NIHMS2128419-supplement-Supplementary_Tables_S3A-S3C.xlsx-Supplementary_Table_S3A-Table_S3A_Niche_characterization_of_the_h_CRC_01B_sample_using_the_CosMx_platform_Related_to_Figure_7
Genes (432): ITGA5, DNMT1, ITGAV, CYSTM1, MMP14, BMPR1A, COL6A3, LIF, SLPI, ATG5, TAP1, LGALS1, APP, PTGES3, ACTG2, AZGP1, MYC, MRC2, ICOSLG, SQSTM1, DNMT3A, HBA1, PECAM1, PDGFA, SOD1, GLUD1, SRGN, HIF1A, ENTPD1, FLT1, TGFBR2, COL12A1, OAS3, EGFR, HLA-DRA, CD58, CCL20, ITGB4, ITGB2, UBE2C, SAA1, HLA-A, ITGB1, CLDN4, S100A10, CD63, THBS1, CD3E, LCN2, H2AZ1, BID, TAGLN, CD81, DMBT1, MIF, WNT5A, IGF2R, LPAR5, MMP1, JUNB, LYZ, CTSG, IL32, ZFP36, KITLG, SLC40A1, S100A9, KRT14, CXCL8, SIGIRR, DDR2, COL4A1, RUNX3, IL27RA, ITGA2, IL17RB, COL5A3, CD14, MAML2, BCL2L1, SEC23A, SEC61G, CD276, EFNA4, DDC, RNF43, RAMP1, EPHB3, TUBB4B, LGALS9, CXCL5, SLC2A1, HDAC3, RGS5, BBLN, PTK2, TPM1, NPPC, CD9, LAMP2, CXCL2, ACVR1B, RARA, FASN, YES1, ETS1, SOD2, CD47, HDAC5, NLRC5, LDLR, TNFRSF1A, OAS1, PLA2R1, GLUL, CXCL16, COL6A2, TM4SF1, TIMP1, CCND1, MAPK13, COL5A2, KLF2, CSK, EPHA2, IL17RA, MAF, COL16A1, ANXA2, NANOG, TYK2, ITGA3, GPX1, GSN, TOP2A, CD164, IL1B, LGALS3BP, SELENOP, CD68, STAT3, RAC1, TNFRSF10B, TGFBR1, AREG, CHI3L1, PPARA, S100A4, ACVRL1, COL1A2, ERBB3, IFITM1, HLA-DQB1, CD83, HLA-E, EPHB4, CDKN1A, FABP5, JAK1, MAPK14, INHA, RPL22, POU5F1, FCGR3A, ATG10, FZD5, IL1A, CALD1, NOTCH1, SYK, KRT19, MMP3, PRSS2, COL4A2, HDAC4, DCN, TPM2, OAS2, HSPB1, PTK6, COL15A1, MTOR, MX1, HDAC1, TNFRSF12A, EIF5A, NOD2, VIM, ATR, FGFR3, ESAM, IFNAR2, ABL2, IER3, SPRY2, SPP1, ADGRE5, KRT15, CD74, RBPJ, PIGR, STMN1, ITGA6, IGFBP3, HMGB2, HBB, CALM1, DUSP6, FOXF1, WIF1, EPOR, IFITM3, EFNA1, KRT8, RPL37, CD44, SREBF1, IGFBP5, VHL, BECN1, IFNGR1, TP53, COL18A1, BMP2, ABL1, RB1, ITGA1, ATF3, PSAP, IFNAR1, IL15RA, EPCAM, SMAD2, TNFSF10, SPRY4, TNFRSF14, CCL15, JAG1, AHR, BGN, ST6GAL1, IFI27, CEACAM6, ACE2, HLA-DRB5, C11orf96, ITGB6, BAG3, YBX3, IL13RA1, IGFBP7, CHEK2, MMP2, SMARCB1, MET, MMP12, CFLAR, KRT17, LY75, KRT16, S100A6, IL6ST, RPL32, STAT1, KRT20, BAX, MKI67, TAP2, DST, BMP1, SERPINA1, FKBP11, CSF2RA, ICAM2, ARF1, ADGRL1, IFIH1, HCK, CD24, MXRA8, IL6, COL9A3, ACTA2, RPL21, LGALS3, COTL1, GPNMB, DDR1, H4C3, HSP90AA1, AZU1, HDAC11, IRF3, GADD45B, RGCC, GDF15, CXCL14, MYL9, FOS, STAT5B, COL5A1, KRAS, SERPINH1, GAS6, SNAI2, ICAM1, PPARD, BST2, EFNB1, EPHB2, SOX9, MGP, C1QC, INHBA, EFNB2, ERBB2, CRYAB, IL11, AKT1, ENG, CCR7, FN1, NOSIP, CRIP1, STAT6, CXCL1, IL24, LUM, HLA-DPA1, CTNNB1, SPARCL1, RGS2, MST1R, CASP8, HILPDA, MT2A, RPL34, CD55, PDGFRB, SAA2, IL10RB, TGFB1, DUSP5, CEACAM1, XBP1, TNFRSF21, PTGES2, CALM2, MECOM, GSTP1, KRT1, RARRES2, CAV1, HLA-C, NOTCH3, IL4R, SNAI1, EZR, RXRB, ITGA9, VEGFB, CXCL3, EZH2, FYN, CRP, DLL1, CCL2, PDGFRA, CDH1, HLA-DRB1, INSR, KRT7, RELA, COL1A1, MMP9, COL27A1, SAT1, KRT18, C1QB, IL17RE, IGFBP6, COL6A1, ETV4, HSP90B1, RGS1, LTBR, CD59, VEGFA, HLA-DPB1, PCNA, OLFM4, IFNGR2, TSC22D1, ANXA4, G6PD, TYMS, JUN, COL3A1, HSP90AB1, CALM3, SFN, DUSP1, LMTK1, PTGS2, SRC, HLA-DQA1, NDRG1, NFKBIA, ADGRG1, RYK, NR1H2, IL2RG, VCAN, LMNA, JCHAIN, SMAD4, SPINK1, HSPA1A, REG1A, AHI1, B2M, BTG1, THBS2, HLA-B, SOX4, HSPA1B, MAP1LC3B, ITGB5, MZT2A, C1QA, TUBB, BRCA1
